Paper: PMC8440642
Gene lists read by software from the paper's tables and supplementary files (Rummagene). Names were converted to human gene symbols, whatever the organism studied; row order is not kept.

Column: 41419_2021_4139_MOESM2_ESM.docx-3-Node_2
Caption: Supplementary Tables
Genes (20): CCM2 CTTNBP2 CTTNBP2NL FGFR1OP2 KRIT1 MOB4 PPP2CA PPP2R1A PPP2R1B PTPN13 SIKE1 SLMAP STK24 STK25 STK26 STK3 STRIP1 STRN STRN3 STRN4

Column: 41419_2021_4139_MOESM2_ESM.docx-4-Genes
Caption: Supplementary Tables
Genes (8): CCN1 CCN2 GAPDH MMP2 PDCD10 PPP2CA YAP1 ZEB1
